Paper: PMC11703896
Source: Rummagene, which extracts columns of genes from supplementary tables. Genes are given as human symbols even where the study used another organism, and not in the table's order.

Column: 432_2024_Article_6072.nxml-Table_1-Receptors
Genes (5): FKBP1A MET ALK ROS1 EGFR
